Paper: PMC11641773
Gene lists read by software from the paper's tables and supplementary files (Rummagene). Names were converted to human gene symbols, whatever the organism studied; row order is not kept.

Column: ijms-25-12640.nxml-Table_2-Gene
Genes (29): SAXO6, CHEK2, BARD1, POLD1, BUB1, FANCM, NBEAL1, MRE11, SLX4, PALB2, WRN, ERCC2, BLM, RAD51C, XRCC2, NF1, TP53, RAD54B, ATM, ABRAXAS1, FANCC, RECQL4, CTNNA1, FANCI, APC, MUTYH, NBN, BRCA2, RAD50

Column: ijms-25-12640.nxml-Table_4-Gene
Genes (8): NBEAL1, ATM, BARD1, XRCC2, CHEK2, NBN, FANCC, MUTYH

Column: ijms-25-12640.nxml-Table_6-Gene
Genes (6): BRCA2, MUTYH, ATM, CHEK2, RAD52, FANCC
